Source: Rummagene, which extracts columns of genes from supplementary tables. Genes are given as human symbols even where the study used another organism, and not in the table's order.

Genes (536): LTK, MAP3K21, FAM20A, PEAK1, MAPK11, TRIO, MARK4, CAMK1D, CSNK1G1, PINK1, STK31, CAMK2G, TESK1, DMPK, PTK2B, FER, FGR, RPS6KB2, ABL1, WHR1, GRK5, SLK, GRK2, ALPK3, TTBK2, FJX1, DYRK1B, PRKCH, CLK2, ACVR1, NME9, STRADB, PKDCC, TGFBR2, CERT1, NTRK1, CDK7, TSSK4, MAP3K2, MAP3K6, ILK, HUNK, STK36, MAP3K12, EPHA4, FLT4, CAMK2A, RPS6KA5, TRRAP, TESK2, ACVR2B, TNNI3K, SRPK2, MAP4K3, CIT, RPS6KB1, PRKCA, JAK1, ACVR1C, ROCK2, SRC, ROCK1, ADCK2, IRAK1, VRK2, SMG1, NRK, MAP4K4, MAK, MTOR, EPHA7, STK32B, EPHA5, PXK, FGFR3, AURKA, MAP3K14, CDKL1, TRIM28, MAPKAPK2, GASK1B, CDK16, TRIB3, MAP3K7, CSNK1G2, ACVRL1, NME8, STK4, CDK8, UHMK1, PDPK1, CDK3, NTRK3, EPHB3, CDK10, CSNK1A1L, MKNK2, GRK7, IRAK3, CAMKK2, BMPR2, CDK2, CDKL2, BCR, TBCK, AKT3, ULK2, BRSK1, PDGFRB, MOS, DYRK2, CDK19, SPEG, STKLD1, HIPK4, SIK3, MUSK, MAP2K3, TRIM33, ROR2, PRKD2, RPS6KC1, EPHA1, BMP2K, PRKD3, TNK2, TSSK2, ERBB2, NLK, STYK1, PIM2, RIOK3, PRP4K, CDC42BPB, EPHA6, AMHR2, HIPK1, ULK4, NPR1, TRIB2, CDC42BPA, TYRO3, NEK1, AKT2, MAP4K1, KSR2, GRK3, ACVR1B, CDK12, MAPK8, CHEK1, PLK2, ABL2, NTRK2, CAMK2B, CAMKV, PDK4, FRK, STK25, TTN, TSSK6, CSNK1G3, BRD2, SRPK3, STK17A, WEE2, EPHA2, MAST1, SIK1, PKN3, HIPK3, ARAF, MAP3K9, NME1, RPS6KA2, IKBKB, TXK, JAK3, NEK3, MASTL, AXL, PDGFRA, AURKC, MERTK, BRSK2, EIF2AK3, LIMK1, ZAP70, MATK, PRKAA2, CDK13, STK26, PDK1, NEK7, BMPR1A, OBSCN, DAPK2, CDK17, PAK4, FAM20B, MYO3B, SBK3, RSKR, TNK1, TRPM7, NPR2, SIK2, NEK4, SGK2, GUCY2C, TAOK2, RPS6KA6, PTK2, MARK1, NEK8, TEK, MINK1, PAK5, EPHA3, RPS6KL1, PLK1, CDK14, CAMK4, MAPK12, CSNK1A1, CSNK1E, LRRK1, MAP3K5, GUCY2D, MAPK1, ITK, PKN1, RIOK2, NRBP2, CAMK1G, GRK6, BCKDK, PTK7, DYRK1A, MAP4K2, MAST3, DCLK2, BAZ1A, ALPK1, BRD3, SCYL1, STK32C, STK38L, RET, RIPK3, TLK2, SBK1, EPHA10, ERBB4, HASPIN, FASTK, PAK1, KIT, PASK, MAP3K11, PAK3, PHKG1, NEK11, POMK, MYLK, RIOK1, RPS6KA1, MAP4K5, RIPK1, BLK, PRKCZ, GSK3B, STK32A, PRKCQ, CLK3, LYN, PNCK, DSTYK, NME4, GASK1A, PKN2, DYRK4, TEX14, SGK3, MST1R, MAP3K19, CILK1, GUCY2F, CDKL4, NME5, MAPK3, MAP3K20, EIF2AK2, PSKH2, ABR, LCK, SGK1, BMPR1B, PDIK1L, COQ8B, CDKL3, IRAK4, STK35, MELK, NUAK1, NME2, MYO3A, CDK18, RIPK2, MAPK6, SYK, MAP2K2, SCYL2, ACVR2A, MAPK13, CDK11A, FES, TAOK3, MAPK10, BLVRA, SNRK, STRADA, WNK2, ROR1, BUB1, GAK, MAP3K1, MLKL, IRAK2, TRIB1, SRPK1, CDK6, IGF1R, PIM1, DDR1, PDK2, PIK3R4, EPHB2, STK11, ATR, TAF1L, TGFBR1, TSSK1B, STK40, MAST2, PRKD1, TP53RK, PIM3, PLK4, CLK4, CASK, WEE1, FAM20C, GSK3A, RYK, CSF1R, CDK4, ALK, STK16, MAPK9, TRIM24, CDKL5, NME6, BAZ1B, CDC42BPG, PRKCI, NME3, GRK1, TAF1, FLT3, MYLK2, DYRK3, MAPK15, EIF2AK4, CLK1, WNK4, IKBKE, FGFR4, CHEK2, AAK1, TNIK, CHUK, EPHB4, TEC, MAPK14, HIPK2, CSNK2A2, RPS6KA4, SCYL3, ANKK1, DCLK1, LATS1, STK33, LIMK2, BMX, LATS2, FGFR1, PRKAA1, MKNK1, SRMS, TSSK3, CAMKK1, PRKCD, TYK2, TTK, PRKCB, TBK1, NEK5, PRAG1, JAK2, MET, GTF2F1, ROS1, NEK2, NEK10, STK17B, COQ8A, BRDT, RAF1, PBK, FGFR2, AURKB, CDK20, VRK3, PRKACB, CDC7, PRKCG, MAP3K15, DAPK3, RNASEL, TTBK1, PHKG2, PRKACA, LMTK2, ULK1, MAP2K1, CAMK2D, AKT1, MAP3K8, MAPKAPK5, DCLK3, EGFR, HCK, PRKX, TIE1, EEF2K, ERN1, NEK9, EPHA8, ULK3, PRKDC, LMTK1, CSNK1D, FYN, BUB1B, CSK, EPHB6, CDK9, CDK5, LRRK2, CAMK1, BTK, EIF2AK1, STK39, OXSR1, PAK2, ALPK2, RPS6KA3, RIPK4, MAP2K6, PRKG2, NUAK2, LMTK3, MYLK4, MAST4, WNK3, ATM, ERN2, MAP3K4, PRKACG, MARK3, MYLK3, TRPM6, DDR2, PTK6, STK10, NIM1K, KSR1, WNK1, MAP2K5, GRK4, MAP3K10, NRBP1, VRK1, YES1, STK38, ERBB3, CDK1, FLT1, BRAF, INSR, ADCK5, STK24, PRKCE, MARK2, CDK11B, PDK3, MAPKAPK3, MAP2K4, ADCK1, TRIM66, KDR, MAP2K7, MAP3K13, TLK1, PRKG1, PSKH1, MAP3K3, EPHB1, MAPK4, NEK6, PKMYT1, INSRR, DAPK1, CSNK2A1, NME7, PLK3, STK3, PAN3, TAOK1, MAPK7, BRD4, MOK, SBK2, CDK15, KALRN
Column: pcbi.1010065.s012.xlsx-All_Samples_M1-Model_Sample_Type; pcbi.1010065.s012.xlsx-All_Samples_M2-Model_Sample_Type_Batch_ID; pcbi.1010065.s012.xlsx-No_Immune_M1-Using_design_SampleType; pcbi.1010065.s012.xlsx-No_Immune_M2-Unnamed_0; pcbi.1010065.s012.xlsx-HP_Samples_M1-Model_SampleType; and 9 more
Caption: had significant DE (padj < 0.05) between all primary tumor and all metastatic samples (**S1 Table**)  DESeq2 Results.(XLSX)  Click here for additional data file

Genes (534): PSKH2, CDK7, WNK3, ROCK2, GRK3, CDK5, JAK2, MLKL, CDK14, MYLK3, CDK1, ACVR1B, CDKL4, GTF2F1, BTK, PLK4, EPHA2, PRKCB, STK10, PDPK1, MERTK, STKLD1, HIPK4, DYRK4, GSK3B, PASK, CAMK1D, RPS6KA2, PRKG1, ULK3, EPHA5, GASK1B, PRP4K, NEK4, ACVR1C, CSNK1A1, HCK, NRK, PRKD1, RIOK1, LMTK2, TEC, CHEK1, MAPK10, TTN, DDR2, CASK, CAMK2B, AKT1, BAZ1A, PLK2, CSNK2A2, TNK2, AAK1, STK33, KSR2, MYO3B, BMPR1A, AURKA, MAP3K21, CDK17, CSNK1D, COQ8B, MINK1, BAZ1B, EPHA3, EPHA4, LYN, BRD3, GUCY2D, TEK, CSNK1A1L, FAM20A, SIK2, SBK2, SRPK3, BMPR1B, SRC, EPHB4, CLK4, MAP3K15, STK25, PRKCQ, MAP3K19, AMHR2, MAPK1, MYLK, MAP2K5, PDGFRB, LATS1, BRDT, TAOK1, ADCK1, DAPK2, PAN3, NLK, NTRK2, CAMKV, STK17B, MATK, NME4, TRIB1, STRADB, RPS6KA1, GRK2, GRK4, CSNK1G1, PKDCC, HASPIN, PDK2, STK24, PAK4, MAP3K5, TRIM33, CAMKK2, RPS6KB2, BMX, FAM20C, MAP4K1, NUAK2, TAOK2, ERN1, BMP2K, LMTK3, PDK3, TTBK2, TYK2, STK31, NEK6, PIM2, MAPK6, EIF2AK4, NIM1K, LTK, IRAK1, FGFR3, MAP3K11, FASTK, STK35, PNCK, ITK, IRAK2, SIK3, PLK1, CAMK1, PTK2, RPS6KA4, TLK2, NME2, FLT4, PAK6, MUSK, TRIM28, CDK15, NPR1, EIF2AK3, MARK2, HIPK2, TESK2, NEK9, UHMK1, PDIK1L, EIF2AK2, NME9, SCYL2, RIPK1, EEF2K, EPHA8, STK38L, ROR1, SIK1, ROS1, GUCY2F, EPHB1, GRK1, NUAK1, KDR, CDC42BPB, PAK2, ATM, ZAP70, CDK13, PKN3, PRKD3, INSR, FGFR1, FRK, MAP3K13, RPS6KA3, HUNK, TSSK3, SPEG, IRAK4, CHEK2, TP53RK, CDK9, CAMK2D, MAST3, TRIM24, TRPM6, PDK1, VRK3, TYRO3, BRSK2, MAPK4, MAK, ROCK1, CSF1R, EPHB3, CLK2, TGFBR2, CLK3, BCR, DCLK2, MAP4K5, IRAK3, MAPKAPK3, NEK3, SYK, MAPK11, IKBKB, TRRAP, FJX1, CAMK1G, PIK3R4, MAP3K4, MAPK15, PRKCH, MAP4K3, NEK10, GSK3A, ABL2, STK16, DYRK1B, GAK, NPR2, DCLK3, INSRR, MAP3K10, VRK1, FAM20B, NME6, PDGFRA, SLK, MAPK13, OBSCN, CDKL2, TNIK, KALRN, MKNK2, MAP3K2, TNNI3K, ABR, PRKACA, MAPK9, STK3, IGF1R, EPHA1, TNK1, HIPK3, DYRK3, EPHA6, MARK1, RIPK4, PRKCI, MAP3K6, PRKACG, ACVRL1, ALPK3, FGR, TLK1, MYLK4, MAST4, BLK, TRIB3, MAP2K3, RPS6KC1, RIOK2, PAK5, VRK2, ERBB3, SCYL3, PIM3, PRKAA2, SBK3, CDK6, STRADA, CAMK2G, RIPK2, STK39, PRKACB, PRKDC, STK36, TRIM66, MAP3K20, ROR2, NEK2, SGK3, TBK1, PSKH1, TTBK1, CDK10, PBK, STK32C, TAF1, JAK3, BRD2, MST1R, MARK3, MYO3A, PRKCD, CDK20, BUB1, CSNK1G3, PAK1, CDK4, MAP4K2, TSSK4, CDK2, STK38, DYRK2, RPS6KB1, PRKX, MAPK7, BUB1B, TTK, CDK19, CDK11A, MAP4K4, DMPK, AURKB, CDK3, DAPK3, BRSK1, IKBKE, ALPK1, ACVR2B, EPHB2, ERBB4, ATR, AXL, AKT3, MOS, SCYL1, STK26, CSNK2A1, PRKCA, SGK1, DSTYK, TXK, MAP2K6, KSR1, MAPKAPK2, TIE1, CDC7, SNRK, ULK1, ACVR2A, RNASEL, MOK, SBK1, NME1, SMG1, TRIB2, MET, CDK12, CAMKK1, MAP3K3, PDK4, PTK2B, EPHB6, BCKDK, STK4, CILK1, GASK1A, PAK3, CDKL1, NEK8, PRKCG, LIMK1, PHKG1, ABL1, WNK1, MAP3K9, LIMK2, NME3, POMK, NME7, MAP3K8, CDK8, CHUK, GUCY2C, DDR1, TRPM7, RIOK3, NEK11, MAP3K1, MTOR, PTK7, BMPR2, OXSR1, MAPK12, SRMS, NEK7, BRAF, CDKL5, TBCK, ERN2, FES, RPS6KA6, MAPK3, CSNK1G2, PRKAA1, NTRK1, MAP3K12, MAP2K1, FGFR4, FLT1, WNK4, MAP3K14, TSSK1B, PRKCE, SRPK2, TEX14, ADCK2, SRPK1, ILK, ALK, YES1, HIPK1, STK40, ULK4, PLK3, PTK6, MAP2K7, PHKG2, CDK16, BRD4, MYLK2, RPS6KL1, DAPK1, TSSK6, BLVRA, CAMK4, EGFR, WEE2, MAP3K7, PIM1, LRRK1, PXK, LMTK1, CSK, PRKCZ, TAF1L, ACVR1, PRKG2, ANKK1, PKN1, NME8, STK32A, MAPKAPK5, GRK7, RYK, DCLK1, MAPK14, EPHA10, GRK6, RET, MELK, RIPK3, TSSK2, AKT2, LCK, PEAK1, MAP2K2, CIT, NRBP1, LATS2, RAF1, MASTL, NEK5, GRK5, STK11, KIT, CSNK1E, ERBB2, JAK1, NME5, FLT3, TGFBR1, MKNK1, WNK2, DYRK1A, COQ8A, CDC42BPA, EIF2AK1, PINK1, RPS6KA5, STK17A, STYK1, AURKC, MAP2K4, MAST1, TAOK3, NEK1, TRIO, FGFR2, SGK2, MAPK8, PKMYT1, FER, NRBP2, CAMK2A, EPHA7, MAST2, WEE1, ADCK5, LRRK2, WHR1, PRKD2, ARAF, CDKL3, CLK1, PKN2, NTRK3, CDK18, STK32B, FYN, ULK2, PRAG1, CDC42BPG, MARK4, ALPK2, TESK1
Column: pcbi.1010065.s012.xlsx-All_Samples_M1-Unnamed_7; pcbi.1010065.s012.xlsx-All_Samples_M2-Unnamed_7; pcbi.1010065.s012.xlsx-No_Immune_M1-Unnamed_7; pcbi.1010065.s012.xlsx-No_Immune_M2-Unnamed_7
Caption: had significant DE (padj < 0.05) between all primary tumor and all metastatic samples (**S1 Table**)  DESeq2 Results.(XLSX)  Click here for additional data file

Genes (71): CIT, EIF2AK4, HUNK, CDK7, SRM, NEK4, STK16, LIMK1, MAP2K5, MAP2K4, NEK11, CDK20, MAP3K4, DYRK2, SMG1, PLK1, EIF2AK3, ATM, MAP2K1, CDK4, MAP4K5, PLK4, BMP2K, MAPK15, CHEK1, CDK9, KSR1, DYRK1A, TRRAP, ILK, SPG21, NEK2, SIK2, MTOR, MAPK3, DLL1, MAPK8, MAP2K3, MAPK7, CDK5, NEK1, EIF2AK1, CDK12, MAP3K13, MASTL, RIOK1, ATP7A, MAP3K2, NEK8, MARK1, SLK, MSN, GAK, MELK, PASK, CDK11A, NEK6, RIOK2, ZHX2, MAP3K20, MAP3K1, SNRK, PRKDC, ATR, EIF2AK2, BCKDK, SIK1, CDK8, DAPK1, PLK2, NIM1K
Column: pcbi.1010065.s012.xlsx-All_Samples_M1-Unnamed_10
Caption: had significant DE (padj < 0.05) between all primary tumor and all metastatic samples (**S1 Table**)  DESeq2 Results.(XLSX)  Click here for additional data file

Genes (536): BTK, EPHA5, WEE1, MYO3A, WNK1, CDK13, ERBB3, FLT1, NME2, STK10, FAM20B, PRKCI, MERTK, MAP3K13, VRK1, RPS6KA6, MASTL, CERT1, NTRK3, STK32C, TRPM7, MAP2K4, ROCK2, TRIO, MAP2K3, PLK4, GRK1, STK38, PAN3, PHKG2, SRPK1, GRK5, MAP4K4, PDGFRB, STK17B, TRIB3, PTK2, STK26, SNRK, GRK6, CDC42BPA, NRBP2, STK25, MAP4K5, PSKH2, TIE1, SBK3, BMP2K, CSK, CIT, AKT3, PRKACG, MAPK3, RIOK1, MAP3K19, MAP3K3, SRMS, FER, RPS6KC1, INSRR, MYLK2, EIF2AK2, PTK2B, EPHA10, STK40, MAPKAPK5, CAMK2B, RPS6KA4, MLKL, RPS6KB1, ALPK3, RIPK4, ACVRL1, FGFR1, SBK2, HUNK, EPHA4, BRD4, ULK1, ERN1, UHMK1, CDK3, EPHA3, ULK4, EPHA7, ERN2, PKN3, PDK1, STK31, NME5, RPS6KA3, HIPK2, PDK2, CDK1, STRADA, MAP2K6, NEK5, CDKL1, NEK8, TSSK4, INSR, TRIM66, MYLK, MAST4, GASK1A, BRSK1, PRP4K, PIM2, PRAG1, CAMKK2, MUSK, STK17A, PDIK1L, NME4, NRK, GAK, CDK19, CAMK4, WNK3, RPS6KL1, NEK10, CAMK1, CDKL3, CSNK1G2, CDK7, WNK4, STK38L, EPHA6, CSNK1A1, PSKH1, EPHA2, DDR1, MAPK12, SIK3, PRKCB, ERBB2, MAPK10, TRIM33, EPHB4, CSNK2A2, TRPM6, RPS6KA2, SRC, TAF1, CSNK1A1L, CDK10, PDGFRA, PLK2, MELK, MARK1, CDK18, CHUK, LIMK2, COQ8B, BMX, BRSK2, CHEK1, ULK3, SRPK3, PNCK, IKBKE, CLK1, ROR1, HIPK1, CDK5, PBK, ARAF, MAPK13, NPR1, CDK2, IRAK4, TNIK, NEK7, EGFR, TSSK1B, MAP3K12, DYRK3, MST1R, MAST1, PDK3, CDK6, SBK1, FGFR2, BCR, GASK1B, AXL, CASK, SCYL3, FGFR3, CDC42BPG, AMHR2, MAP2K2, BRD2, YES1, PIM3, PKN1, CSF1R, MAPK4, RIPK3, RIOK3, WNK2, DCLK2, MAP3K9, AKT1, JAK1, PAK1, DYRK4, MAP3K14, NRBP1, MAP4K1, ROCK1, GUCY2D, TTK, CDK8, STK32A, TSSK6, LMTK1, GSK3B, NPR2, PDK4, EIF2AK4, ATR, CSNK1G1, CDKL2, VRK2, SPEG, PRKCA, BAZ1A, MTOR, ADCK1, BAZ1B, SYK, KSR1, ITK, FLT4, PEAK1, GRK4, DDR2, STK11, BLVRA, SCYL2, TLK1, MAP4K3, PASK, DCLK1, RPS6KA5, ERBB4, DYRK2, TYK2, NME7, STK39, PRKAA1, PRKG2, MAST3, BMPR2, SIK1, GTF2F1, CDK17, BCKDK, TAOK2, FYN, MAP3K8, MAP3K10, MAPK7, LYN, PRKCD, AKT2, PRKD3, CSNK2A1, HIPK4, NME8, EPHB2, NEK1, CDK12, MAPKAPK2, SIK2, STK33, TBCK, WEE2, KSR2, MAP3K11, HASPIN, TBK1, CAMK1G, CAMK2G, PAK6, BUB1B, BLK, EPHA1, CDK15, LCK, EIF2AK1, TSSK2, PAK5, MAP3K4, CAMKV, DYRK1B, FLT3, RYK, NIM1K, PAK3, MAPK14, DSTYK, SLK, FJX1, PINK1, TGFBR2, MARK2, MOS, TNK2, MAP4K2, RIPK1, GRK3, CDK9, LRRK1, STK3, TRRAP, PAK4, MAP3K20, PRKCH, TEX14, POMK, MAP3K5, LRRK2, SGK2, FAM20C, CHEK2, ACVR1C, BRAF, PKMYT1, PRKD2, ACVR2B, LATS1, PRKAA2, TGFBR1, TXK, AAK1, NEK2, BMPR1B, PDPK1, MAP3K2, DCLK3, TRIB1, STK35, TTN, TNNI3K, NLK, CDKL5, ALK, PRKX, KIT, ATM, MAPK6, NEK6, ACVR1, STKLD1, LIMK1, OBSCN, PRKCG, ADCK2, IRAK1, TRIM28, PIM1, FAM20A, STYK1, MAK, MAPK8, MAST2, HIPK3, CAMK2D, PXK, ROS1, GSK3A, ROR2, FGFR4, CDC7, TTBK1, CLK4, ADCK5, STK16, TNK1, MAPK1, GUCY2C, CILK1, CDKL4, STK32B, IRAK2, BRD3, MAP3K1, MAPK15, MAP2K5, AURKB, NME6, PRKDC, PHKG1, NTRK2, SGK3, LMTK2, MYO3B, CDK11B, NEK4, CLK2, PIK3R4, CDK14, LATS2, RET, SMG1, DAPK1, STK36, TESK1, DAPK2, PKDCC, MATK, STRADB, MAPK9, MKNK2, IKBKB, NME1, PRKACB, PTK7, NTRK1, ANKK1, CAMK2A, MAP3K7, CLK3, MINK1, IRAK3, ABL1, TAOK3, TP53RK, EPHA8, JAK2, RPS6KB2, NUAK1, TAOK1, COQ8A, PRKG1, PRKACA, PRKCZ, ALPK2, OXSR1, RAF1, STK4, SGK1, EPHB6, CSNK1D, RNASEL, PLK3, PRKCQ, PRKD1, TSSK3, RIPK2, ZAP70, PLK1, SRPK2, PTK6, MYLK4, TRIB2, DAPK3, GRK7, KDR, CSNK1E, CSNK1G3, EIF2AK3, TEK, TEC, NEK9, MAP2K1, TYRO3, VRK3, BUB1, TRIM24, NME3, GRK2, TLK2, CDK4, EPHB3, SCYL1, ACVR2A, FES, EEF2K, CDK11A, ULK2, AURKA, HCK, ALPK1, PKN2, MARK4, MAPK11, MARK3, NME9, EPHB1, MAP3K15, KALRN, JAK3, CDK20, NUAK2, MAP2K7, ABL2, FRK, MYLK3, CAMKK1, PAK2, AURKC, ABR, NEK11, DMPK, NEK3, TAF1L, MAP3K21, BMPR1A, WHR1, BRDT, LTK, ACVR1B, DYRK1A, LMTK3, STK24, TESK2, TTBK2, PRKCE, IGF1R, CDC42BPB, MAPKAPK3, MAP3K6, CDK16, CAMK1D, FASTK, MKNK1, RPS6KA1, RIOK2, ILK, MET, GUCY2F, MOK, FGR
Column: pcbi.1010065.s012.xlsx-HP_Samples_M1-Unnamed_7; pcbi.1010065.s012.xlsx-HP_Samples_M2-Unnamed_7; pcbi.1010065.s012.xlsx-HP_BRAF_Mutants_M1-Unnamed_7; pcbi.1010065.s012.xlsx-HP_BRAF_Mutants_M2-Unnamed_7; pcbi.1010065.s012.xlsx-HP_Ras_Mutants_M1-Unnamed_7; and 5 more
Caption: had significant DE (padj < 0.05) between all primary tumor and all metastatic samples (**S1 Table**)  DESeq2 Results.(XLSX)  Click here for additional data file

Genes (26): ROCK1, NTRK3, EPHA4, EPHA6, EPHB6, EPHA5, NTRK1, EPHA3, FYN, PTK2, SRC, EPHA8, EPHA10, YES1, EPHB4, EPHA2, EPHA1, KALRN, EPHB2, EPHB1, LYN, PAK3, EPHA7, ROCK2, EPHB3, PAK1
Column: pcbi.1010065.s012.xlsx-HP_Samples_M1-Ephrin_pathway_genes_p-adj_0_1_yellow_p-adj_0_05_green; pcbi.1010065.s012.xlsx-HP_Samples_M2-Ephrin_receptor_pathway_genes_p-adj_0_1_yellow_p-adj_0_05_green
Caption: had significant DE (padj < 0.05) between all primary tumor and all metastatic samples (**S1 Table**)  DESeq2 Results.(XLSX)  Click here for additional data file

Paper: PMC9132324 (part 2 of 2)
